Paper: PMC11339436
Source: Rummagene, which extracts columns of genes from supplementary tables. Genes are given as human symbols even where the study used another organism, and not in the table's order.

Column: 41467_2024_51078_MOESM4_ESM.xlsx-Fig_4-Unnamed_11; 41467_2024_51078_MOESM4_ESM.xlsx-Fig_6-Unnamed_12
Genes (5): CD3E CD19 CD14 FCGR1A CD68

Column: 41467_2024_51078_MOESM4_ESM.xlsx-Fig_6-Unnamed_41
Genes (22): TFEB NR5A2 SMAD3 RXRA PPARG STAT3 SMAD2 TP53 CEBPB CNOT6L NFE2L2 NR2F1 ESR1 SP3 RELA NFKB1 STAT6 EGR1 XBP1 DDIT3 ATF4 SP1
